Paper: PMC11890560
Source: Rummagene, which extracts columns of genes from supplementary tables. Genes are given as human symbols even where the study used another organism, and not in the table's order.

Column: 41598_2025_Article_93234.nxml-Table_4-No
Genes (10): F2 F7 F9 F5 F12 F3 F8 ATP5PF F11 F10
